Source: Rummagene, which extracts columns of genes from supplementary tables. Genes are given as human symbols even where the study used another organism, and not in the table's order.

Genes (9): SUPT20H, C3, C4A, C6, C9, C2, C12orf57, C5, C7
Column: ao5c02356_si_001.pdf-0-ID

Genes (6): C12orf57, C5, C4A, C6, C9, C7
Column: ao5c02356_si_001.pdf-1-C3

Paper: PMC12242632
